Paper: PMC9947269
Gene lists read by software from the paper's tables and supplementary files (Rummagene). Names were converted to human gene symbols, whatever the organism studied; row order is not kept.

Column: mmc2.docx-2-Table_S4_the_top_10_core_targets_2
Caption: Multimedia component 2
Genes (9): CCND1, IL10, MAPK14, SIRT1, SMAD3, SRC, STAT3, TNF, TP53
